Paper: PMC4545947
Gene lists read by software from the paper's tables and supplementary files (Rummagene). Names were converted to human gene symbols, whatever the organism studied; row order is not kept.

Column: pone.0133862.s005.docx-0-Gene
Caption: site. The top 20 differentially expressed transcripts in each transcript category are listed in **S2 Table**  Differential transcript expression by CD133+ cells.(DOCX)  Click here for additional data file
Genes (19): AQP1 BARX2 CFTR HSD17B2 KRT23 MMP7 MUC15 NPPB NTRK2 PPARGC1A PROM1 S100A14 SERPINA5 SERPINA6 TINAGL1 UPK1B VAV3 VCAM1 VTCN1

Column: pone.0133862.s005.docx-0-Gene_2
Genes (20): BGN COL15A1 COL1A2 COL3A1 COL5A2 COL6A3 DCN FAP FBN1 FN1 GCG GPNMB HSD11B1 LUM PDGFRB PPY SFRP2 THBS2 TTR VCAN

Column: pone.0133862.s005.docx-0-Isoform
Genes (20): ANXA3 ANXA9 AQP1 CCDC9B CFTR DAPL1 HSD17B2 KRT23 MMP7 NMB NPPB S100A14 SCNN1A SERPINA1 SERPINA5 SERPINA6 TINAGL1 UPK1B VAV3 VTCN1

Column: pone.0133862.s005.docx-0-Isoform_2
Genes (20): A2M BGN COL15A1 COL1A1 COL1A2 COL3A1 COL5A2 COL6A3 FAP FBN1 GCG GPNMB IGFBP5 LUM PDGFRB PPY SFRP2 SPOCK1 THBS2 TTR

Column: pone.0133862.s005.docx-0-CDS
Genes (20): ANXA3 AQP1 BARX2 CCDC9B CFTR HSD17B2 KRT23 MMP7 NMB NPPB PPARGC1A S100A14 SCNN1A SERPINA1 SERPINA5 SERPINA6 TINAGL1 UPK1B VAV3 VTCN1

Column: pone.0133862.s005.docx-0-CDS_2
Genes (20): BGN COL15A1 COL1A2 COL3A1 COL5A2 COL6A3 FAP FBN1 FN1 GCG GPNMB HSD11B1 IGFBP5 LUM PDGFRB PPY SFRP2 SPOCK1 THBS2 TTR

Column: pone.0133862.s005.docx-0-TSS
Genes (20): AQP1 BARX2 CCDC9B CFTR HSD17B2 KRT23 MMP7 MUC15 NPPB PPARGC1A PROM1 S100A14 SERPINA1 SERPINA5 SERPINA6 TINAGL1 UPK1B VAV3 VCAM1 VTCN1

Column: pone.0133862.s005.docx-0-TSS_2
Genes (19): BCAT1 BGN COL15A1 COL1A2 COL3A1 COL5A2 COL6A3 DCN FAP FBN1 FN1 GCG GPNMB LUM PPY SFRP2 THBS2 TTR VCAN

Column: pone.0133862.s009.docx-0-Gene
Caption: Abbreviations, Entrez Gene ID numbers and full names of target genes.(DOCX)  Click here for additional data file
Genes (44): BDNF CDH1 CFTR CHGA DLL1 DLL3 DLL4 FBXW7 FOXA2 FOXO1 GAPDH GATA4 GCG GLIS3 HES1 HHEX HNF1B ID1 ID2 ID3 ID4 INS ISL1 JAG1 JAG2 MAFA MAFB MMP7 NEUROD1 NKX2-2 NKX6-1 ONECUT2 PAX4 PAX6 PDX1 PPIA PROM1 PRSS1 PRSS2 REG1A REG1B SERPINA3 SOX9 SPINK1

Column: pone.0133862.s008.docx-0-Gene
Caption: were determined by using TaqMan (Applied Biosystems, Foster City, CA, USA) gene expression assays (**S5 Table**)  Quantitative PCR primer / probe sets.(DOCX)  Click here for additional data file
Genes (21): CHGA FOXA2 FOXO1 GATA4 GLIS3 HES1 HHEX HNF1B INS ISL1 MAFA MAFB NEUROD1 NKX2-2 NKX6-1 ONECUT2 PAX4 PAX6 PDX1 PPIA SOX9
